Paper: PMC12510865
Gene lists read by software from the paper's tables and supplementary files (Rummagene). Names were converted to human gene symbols, whatever the organism studied; row order is not kept.

Column: fneur-16-1660604.nxml-Table_2-Pathogenic_Genes_found
Genes (8): ERCC1, ERCC2, FH, KMT2D, KRAS, NDP, PIK3R2, TAF1

Column: fneur-16-1660604.nxml-Table_3-Pathogenic_Gene
Genes (12): ATM, ERCC1, ERCC2, FH, G6PD, KMT2D, KRAS, MTRR, MUTYH, PIK3R2, SOX11, TAF1
